Paper: PMC13033551
Gene lists read by software from the paper's tables and supplementary files (Rummagene). Names were converted to human gene symbols, whatever the organism studied; row order is not kept.

Column: Table3.xlsx-Sheet1-gene
Genes (159): LCN2 CYP4Z1 SLPI PHKG1 GABARAP MUC5B MIF GP2 TBX3 ASL CTSC ANO1 HBA2 GET3 NICOL1 SLC16A3 COA8 CALML5 AQP5 F11R KIF12 ESR1 MRPL36 NDRG1 POLD4 LXN HOXB2 MIEN1 PSMB5 TOX4 DDT PIGR PLAAT4 EMP1 GRIA2 PPP1R7 WDR83OS PRPF6 KCNE4 RAMP2 GATA3 POP4 KRT7 SERPINA1 ANTKMT ERBB4 TPRG1 SLC7A8 RNASEK TLE5 BTG2 CCDC170 EGR3 NTRK2 C19orf33 PSMB7 MAOB RPN2 HLA-DRB5 TMEM176A ARHGAP5 ANKRD30A BST2 CMYA5 TRIM44 SLC34A2 WNK4 ANXA1 PGLS PSMC3 TMEM176B PLEKHA4 SHFL SUMF2 CPB1 LRATD2 CERT1 PLAAT3 ARHGDIA CALY LMO7 NCBP2AS2 AK5 RNF213 CYBA HUS1 CBX1 LRRC75A NME2 EIF3I HNRNPM HBB NASP MUC20 UPP1 EEF1G TCEAL9 CP PHF20L1 MCRIP1 PYDC1 LTF HOXB6 RAB5C RBIS CCT8 TRAPPC5 PIP SERINC2 SRSF4 SNF8 HOXB4 LGALS3 SLC39A6 MRPL27 MRPL38 NIBAN1 VAMP5 CA12 ATP6V0C KRT81 NFKBIA RNASE1 HMGN3 GPX1 HOXB5 CXCL17 S100P CEACAM6 HDGFL3 NIPSNAP2 AZGP1 EGFR DCD REX1BD FUNDC2 EIF4A1 BEX3 SCUBE2 SF3B2 NDUFA13 PSMA6 SEPTIN7 FAM174C IRX2 H2AC25 MAPT S100A6 GFRA1 TUBB3 HBA1 MBP MACROD2 GSTP1 MTX1 G6PD PHPT1 GRB14 MAP2K2
